Paper: PMC6296341
Gene lists read by software from the paper's tables and supplementary files (Rummagene). Names were converted to human gene symbols, whatever the organism studied; row order is not kept.

Column: fonc-08-00565.nxml--Effect
Caption: moiety from GDP-β-L-fucose to the innermost GlcNAc residue in an N-glycan, and the resulting α**1**  Overview of aberrant fucosylation in lung cancerFUT8FUT2FUT3FUT4FUT7fucosylated glycansLeyAGP CPC9HPFUT1 FUT2PON1GM1
Genes (8): FUT3, FUT7, FUT8, FUT2, PON1, C9, HP, FUT4
